Gene lists read by software from the paper's tables and supplementary files (Rummagene). Names were converted to human gene symbols, whatever the organism studied; row order is not kept.

Genes (8): ATP5PF, F10, F11, F3, F5, F7, F8, F9
Column: 41598_2025_Article_89871.nxml-Table_2-Functions

Paper: PMC11846845
